Paper: PMC8833582
Source: Rummagene, which extracts columns of genes from supplementary tables. Genes are given as human symbols even where the study used another organism, and not in the table's order.

Column: cancers-14-00552.nxml--STAT_Protein_Types
Caption: of STAT sub-members occurs in the cell and these heterodimers have different cellular activities (**Table 2**)  Possible STAT heterodimers and their inflammation and anti-inflammation activators [159]STAT1STAT2STAT3STAT4STAT5STAT6
Genes (5): STAT1, STAT2, STAT3, STAT4, STAT6
